Source: Rummagene, which extracts columns of genes from supplementary tables. Genes are given as human symbols even where the study used another organism, and not in the table's order.

Genes (7): BCR, ESCO2, FANCD2, GLYCTK, HYDIN, MIP, RAB3GAP2
Column: 41433_2018_84_MOESM4_ESM.docx-0-Gene
Caption: frameshift or stop gain mutations, could infect the function were also shown (see supplement-Table **2**)  Supplemental Table 2(DOCX 17 kb)

Paper: PMC6085365
